Paper: PMC8899916
Gene lists read by software from the paper's tables and supplementary files (Rummagene). Names were converted to human gene symbols, whatever the organism studied; row order is not kept.

Column: EMMM-14-e15295-s003.xlsx-Figure_2F-Unnamed_0
Caption: Source Data for Figure 2  Click here for additional data file
Genes (12): CCN1 MITF AXL COL1A1 RPL32 LOXL2 GDNF SOX9 NGFR THBS1 MYL9 SOX10
